Source: Rummagene, which extracts columns of genes from supplementary tables. Genes are given as human symbols even where the study used another organism, and not in the table's order.

Genes (62): BCCIP MLF1 RPRD2 ZNF160 PAPOLG CGA DTNA CNTFR EGR3 MESD GRIA3 TAF2 ORC5 PDCD11 CETN3 STARD5 ADARB1 NFE2 TOMM34 ZNF37A ARHGAP6 BCORL1 BMP7 ADCY9 PHYHD1 NSMCE4A CCNB3 SLC10A3 B3GAT3 DHX15 EPHA5 LACTB FTHL17 TRMT10C SRSF9 URB2 RNPEP COASY F5 HIVEP2 CXXC1 PPP4R4 ANKRD28 CCT3 TCEAL2 SUMO3 SLC38A6 EIF3J HNRNPD PIP4K2B MEP1A COL13A1 CTPS2 TXNDC9 CCNA2 SLC26A7 HADHB LRRC15 WRN SH3BGR USP3 COPS3
Column: pone.0087601.s002.docx-0-mRNA_gene_name
Caption: information of mRNA expression. 76 miRNA-mRNA pairs were anti-correlation in expression with CC<−0.4 in **Table S2**  The anti-association miRNA-mRNA of among miR-146b. (DOCX)  Click here for additional data file

Paper: PMC3907466
